Paper: PMC4797157
Gene lists read by software from the paper's tables and supplementary files (Rummagene). Names were converted to human gene symbols, whatever the organism studied; row order is not kept.

Column: ECE3-6-2516.nxml--Downstream_FG
Caption: while the other derives from alternative splicing of the same gene (Kaiya et al. **2**)  GHS‐R isoforms in nonmammal vertebrates and their flanking genesTNFSF10PLD1ABAHD1TAC4PDXDC1UnknownP4HA3CAMTA2RCSD1Uncharacterized proteinENSORLT00000003597
Genes (7): RCSD1 CAMTA2 PDXDC1 P4HA3 TNFSF10 BAHD1 TAC4
